Paper: PMC11286765 (part 1 of 8)
Gene lists read by software from the paper's tables and supplementary files (Rummagene). Names were converted to human gene symbols, whatever the organism studied; row order is not kept.

Column: 41598_2024_68109_MOESM2_ESM.xlsx-All_Cells-Unnamed_1
Genes (198): CD3E, MT-ND3, GIMAP1, CD5, RPL27, TSC22D3, TOMM7, RPL15, ARHGDIB, PTPRC, RPL10, MT-CYB, RPS7, FCMR, ATP5MG, RPS4X, SARAF, GYPC, EEF1D, CD28, RPS10, STK4, RGS10, RPL35A, FLT3LG, AQP3, HLA-A, OXNAD1, TPT1, TNFRSF25, LIMD2, RPL22, RPS26, NACA, RPL5, RPL38, RPL24, CD37, MT-CO3, RPS2, RPL17, ZAP70, GIMAP4, HLA-E, ITK, CAMK4, CD247, CD69, RPL30, RPL36A, FXYD5, CD3D, SEPTIN1, SELL, RPL37, RPL35, ICAM3, SKAP1, TCF7, RPL18, RCAN3, CD48, PDE3B, RPL14, AAK1, RPLP0, NOP53, LDHB, TXNIP, RPL18A, GMFG, LCK, RPL11, GPSM3, RPL21, RPS16, TBC1D10C, LEPROTL1, HINT1, TMA7, CYTIP, RPL6, FAU, RPL12, LAT, RPL28, RPS13, PBXIP1, NCOR2, RPS29, RPS3, RPS27, CD6, PIK3IP1, HLA-B, RPL7A, EEF1A1, UBA52, BTG1, RPS3A, RPS15, EEF1B2, RPL10A, EEF1G, SPOCK2, HCST, CCR7, RPS8, LEF1, RPS28, CD40LG, RAC2, SEPTIN6, RPL9, RPSA, DGKA, PTPRCAP, RPS14, RPL3, CLEC2D, RPL26, ACAP1, IL32, RACK1, RPS4Y1, RHOH, GIMAP7, NOSIP, RPLP2, MAL, RPS12, B2M, RPL39, C12orf57, CD7, RPL37A, SCML4, RPL4, IFITM1, TESPA1, NPM1, RPL8, RIPOR2, CD3G, RPS18, RPL31, RPL34, FYB1, CORO1A, RPL29, BCL11B, RPL13, TRAT1, GPR183, RPL36AL, LTB, RPL36, CD2, RPS23, CD27, IKZF1, EIF3F, EVL, TAGAP, RPS15A, TNFAIP8, RPL41, RPS24, GIMAP5, RPS9, RPL23A, TXK, MT-CO2, CD96, RPS21, RPS19, STK17B, COMMD6, RPS27A, TRABD2A, ETS1, RPL19, TRAF3IP3, SIT1, RPS25, RPL32, RPLP1, PABPC1, PFDN5, ARHGAP15, RPS6, IL7R, HNRNPA1, CXCR4, CD52, RPS5, RPL13A, LIME1

Column: 41598_2024_68109_MOESM2_ESM.xlsx-All_Cells-Unnamed_2
Genes (197): TMA7, ISG20, PRF1, RPL36A, ITM2A, CALM1, RPL32, RPL38, GIMAP4, RPL11, RPS12, RPL6, APOBEC3G, GZMB, RPSA, MT-CYB, CYTIP, RPL37, RPS15, ITGA4, MT-ND3, CNOT6L, ITK, SAMD3, SRSF7, IL32, RPS10, CXCR4, RPS23, GPR171, ARHGDIB, LAT, CD8B, NCOR2, HLA-C, B2M, GZMA, RPS4X, RPL19, KLRC1, PTPRC, PTPN22, AKNA, DUSP2, RPL30, CD3D, TNFAIP3, STK17A, RPS27, CD247, PRKCH, SKAP1, RPL17, BCL11B, ID2, TUBA4A, SLFN5, PPP2R5C, FAU, RPL36AL, RPL35A, CD37, RPL5, MT-CO2, IL7R, MT-CO3, RPL26, IKZF1, GIMAP7, PRDM1, RPL7A, SRGN, CCL4, THEMIS, PIK3IP1, CXCR6, RUNX3, SLA, NKG7, CORO1A, RPS7, GMFG, XCL2, PYHIN1, EVL, CD2, LYAR, RHOH, CD3E, RPL39, PDCD4, TBC1D10C, STK4, CD48, HLA-A, MT-CO1, KLRK1, RASAL3, ARL4C, RPS14, PARP8, SH2D1A, ZAP70, HLA-B, HLA-F, CST7, CTSW, SH2D2A, CELF2, RPS19, TRAF3IP3, CD7, HLA-E, DDX5, SH3BGRL3, LEPROTL1, KLRD1, CD99, FYN, RPL28, GZMK, GYPC, MT-ATP6, LAG3, TC2N, CD52, RPS24, RGS1, CLEC2B, OXNAD1, HOPX, IL2RB, RPL21, LCK, RPS28, ETS1, RPL13, ACAP1, RPS29, TSC22D3, MT-ND1, IL2RG, PIK3R1, RPS18, DDX24, RPS3, MATK, RPL14, PTPRCAP, RPS27A, RPS3A, GIMAP1, SLC38A1, IFITM1, RPS21, CD6, RPLP2, CCL5, CD69, SPOCK2, CD53, RPS25, RPL41, RPL23A, RPL10A, SIT1, RPL18A, RPL34, BTG1, IKZF3, ZFP36L2, CD3G, STK17B, STAT4, PIP4K2A, LCP1, HCST, EMB, GZMM, RAC2, FNBP1, RPS15A, RPL3, EEF1A1, CDC42SE2, CXCR3, GNG2, PLAAT4, RPL10, KLRB1, PTPN7, GZMH, CLEC2D, AAK1, SYTL3, TMSB4X, CD96

Column: 41598_2024_68109_MOESM2_ESM.xlsx-All_Cells-Unnamed_3
Genes (199): GFUS, SDCBP2, C12orf75, MET, MYDGF, RAC1, LGALS3, CAPN2, RAB25, RACK1, JPT1, S100A14, PERP, CLDN7, OCIAD2, EPS8, TNFRSF12A, JUP, S100A11, SF3B6, UQCRQ, TPM1, MUC1, RPL13A, FKBP2, COX6B1, ATP5MC3, ITGA2, SDC1, PHPT1, LMO7, TIMP1, TESC, S100A10, POLR2L, IFITM3, PKP3, ABCC3, MSLN, KLF5, EPCAM, RPS20, LAMB3, S100P, ATP5MC2, MLPH, LAD1, TXN, GPRC5A, MIA, PTPRF, SELENOW, KRT18, COX5B, DSTN, LCN2, MALL, PPDPF, SYT8, LGALS4, PDZK1IP1, EDF1, TMC5, CLDN4, ANXA4, ASPH, TSPAN8, KRT8, S100A16, TSPO, SMIM22, LY6E, RPL7, GOLM1, DYNLL1, KRTCAP3, PRDX5, TMEM54, AGR2, HSPB1, MGLL, ANXA2, PTTG1IP, SFTA2, NDUFB9, PON2, SLC39A4, LMNA, TSPAN3, AGPAT2, HSBP1, PLPP2, SPTBN1, FXYD3, MAL2, SPINK1, CYSTM1, MMP7, SRI, LGALS3BP, METTL26, COX6C, SNRPE, CD151, ITGA3, DSG2, PLAAT3, SDC4, SLPI, SPATS2L, CYP3A5, GUK1, CD9, SERINC2, LAMC2, ATP5F1D, ELOC, HMGA1, MGST1, S100A6, SEC61G, NPDC1, ITGB4, HSPE1, ATP5MG, CLTB, PCBD1, ATP5ME, ERBB3, ATP5F1E, VDAC1, CSTB, C19orf33, SPINT2, TSPAN1, CLDN10, CTTN, RPL8, CST3, CDH1, S100A13, CCND1, LSR, ALDOA, TACSTD2, WFDC2, SNU13, RAB13, TFF2, RHOC, AHNAK2, ADAM9, ATP1B1, QSOX1, MGST2, TM4SF1, SPINT1, KDELR2, GPX2, MDK, ST14, IFI27, MARCKSL1, EI24, CD63, FAM3C, HINT1, ATP5MF, SOX9, PPA1, CAMK2N1, BACE2, GSTP1, STARD10, PKM, P4HB, CANX, ATP5MK, RPS27L, TMEM141, EZR, APLP2, ITGA6, TM9SF3, KRT7, ELOB, BSG, ATP5MJ, ELF3, ARPC1A, PHLDA2, DSP, NQO1, CD59, KRT19, ITPRID2, GAPDH, TMBIM1, TSTD1

Column: 41598_2024_68109_MOESM2_ESM.xlsx-All_Cells-Unnamed_4
Genes (201): CTSH, GAA, PPT1, GPNMB, HLA-DQB1, S100A11, CTSZ, C3AR1, TGFBI, CD68, SLC16A3, M6PR, CLEC7A, MSR1, CEBPB, CTSC, RNF13, SGK1, ZNF385A, CYP27A1, ASAH1, YBX1, SAMHD1, FCGR3A, GPX4, ATP6V0B, SNX10, FCER1G, SRGN, TYROBP, LIMS1, PLIN2, LAPTM5, ABCA1, TIMP2, GRB2, VAMP8, SH3BGRL, SOD2, CD300A, SAT1, CREG1, APOC1, IGSF6, GRN, CD74, CSF1R, MFSD1, SOAT1, APLP2, OAZ1, MS4A7, C1QB, CTSS, QKI, LAMP1, HLA-DPA1, VIM, BCAT1, CD84, ATP6AP1, VSIG4, NPL, RASSF4, A2M, CD81, HLA-DPB1, CPVL, TFEC, ACP5, HMOX1, PILRA, SLCO2B1, FCGR2B, CD53, MRC1, FCGRT, PSAP, ZEB2, SLAMF8, TYMP, HLA-DRB1, SLC7A7, LHFPL2, CCDC88A, TMSB4X, SPI1, RNASE6, LY86, HLA-DRA, DAB2, RAB31, CCL3, ITGAX, TPP1, ALOX5AP, PMP22, GNAI2, ARHGAP18, AP2S1, PLD3, CD63, RAB20, UPP1, IFI30, OLR1, CD83, GLUL, ATP6AP2, AIF1, LGALS3, IFNGR1, LGALS1, MACROH2A1, PLAUR, GPX1, RNASET2, PLXDC2, ENO1, PRDX1, ITGB2, MS4A4A, LY96, FCGR1A, LAIR1, CD163, LAMP2, FTL, MGAT1, GSTO1, FTH1, PLA2G7, CTSB, GRINA, C5AR1, MPP1, HNMT, NINJ1, LGALS9, CAPG, CYBB, LIPA, AKR1B1, CD4, SLC11A1, MAFB, HLA-DMB, KCTD12, RNF130, C1QA, EMILIN2, C1QC, LYZ, HLA-DMA, CD86, C1orf162, FBP1, CPM, SIRPA, BCL2A1, CSTB, ALOX5, FABP5, LILRB4, HEXB, APOE, FPR3, ATP6V1B2, ARRB2, HLA-DRB5, HLA-DQA1, LRP1, CST3, CTSA, LITAF, CTSD, MS4A6A, SLC15A3, ANXA5, NPC2, SPP1, ADAP2, EIF4A1, NUPR1, LST1, CYBA, ITGAM, MARCO, BRI3, CXCL16, GM2A, TREM2, SDCBP, HAVCR2, CD14, FCGR2A, CTSL, HEXA, NCF2, GNS, ATP6V1F

Column: 41598_2024_68109_MOESM2_ESM.xlsx-All_Cells-Unnamed_5
Genes (200): DOK3, MMP25, LAPTM5, NUMB, NADK, CSF2RB, SMAP2, TYMP, TKT, YPEL3, MX2, PTGS2, TNFSF13B, STXBP2, NFE2, CMTM2, FOS, RNF149, IQGAP1, HLA-B, ITGAX, CFD, CREB5, COTL1, CSF3R, FMNL1, PLEK, CFLAR, CD14, BCL6, PILRA, TLR2, LRRK2, IGSF6, PTPN6, SRGN, CDA, OGFRL1, HLA-C, DUSP1, FTL, FPR2, FYB1, CPPED1, MCL1, RASSF2, PTAFR, S100A4, S100A12, FGR, S100A8, GMFG, OAZ1, TNFAIP2, SLC11A1, NFKBIA, MNDA, SAT1, HLA-E, S100A9, FCGR2A, WAS, PSAP, PTEN, ITM2B, ARPC1B, SMCHD1, AQP9, GPSM3, TREM1, MS4A6A, GCA, PYGL, LILRA2, LILRA5, GNAI2, CLEC4E, SLC43A2, CD55, RGS2, PHC2, FCER1G, JUNB, C5AR1, NIBAN1, SDCBP, MEGF9, CYBB, IER3, CEBPB, NAIP, IFITM2, ATP6V1B2, NFAM1, CAP1, LYST, NCF2, PLXNC1, SHKBP1, ATG16L2, LILRB3, CLEC7A, ARRB2, SLC25A37, ARHGAP26, FBXL5, ABTB1, RNF130, FGL2, CSTA, THEMIS2, CORO1A, LILRB2, ACTB, AIF1, RHOG, GRB2, CYTH4, ITGB2, DOCK8, NCF4, ARPC5, RIPOR2, SOD2, IER2, KDM6B, PTPRE, GLIPR2, TNFRSF1B, H3-3A, TMEM154, FCGR3B, FPR1, BASP1, SLA, CFP, MYO1F, LRRC25, USP15, PYCARD, LST1, LITAF, LCP1, BCL2A1, TCIRG1, CMTM6, NABP1, HRH2, RNF24, HCK, SEC14L1, MXD1, ACSL1, FCN1, S100A11, CXCR2, TALDO1, PREX1, PLAUR, EVI2B, SIRPA, APOBEC3A, NAMPT, LYN, PTPRC, LYZ, SERPINA1, ZYX, TYROBP, ZFP36, MSRB1, ANP32A, IRF1, G0S2, IL17RA, SORL1, MBOAT7, ITGAM, NCF1, VASP, RGS18, SPI1, VNN2, JAML, CEBPD, PGD, NUP214, XPO6, IL1B, RAB31, LSP1, VSIR, SELL, FTH1, EFHD2, HCLS1, CTSS, ICAM3, IL6R, P2RY13

Column: 41598_2024_68109_MOESM2_ESM.xlsx-All_Cells-Unnamed_6
Genes (200): LDLR, PRDX5, KCNK1, CAMK2N1, SLC44A4, TACSTD2, TSPAN15, LLGL2, YWHAZ, KRT7, PDZK1IP1, PRSS3, MYO6, SFTA2, S100P, EZR, SPTBN1, NBL1, KRT8, SPINT1, MYH14, MLPH, LGALS4, ITGA3, AGR3, VDAC1, GOLM1, SDC4, RASSF7, RAB11A, ADAM9, REEP3, LIPH, PARD6B, MSLN, S100A13, SMIM22, FHL2, S100A16, CTNNA1, MARCKSL1, TSPAN3, PERP, DSP, SERINC2, ANXA2, EPS8, ACTN4, TSPO, GUK1, CRB3, ANXA4, JUP, TMPRSS4, ELOB, ELF3, CALM2, S100A14, OCLN, LMO7, TMEM141, CAPN2, TMEM59, RPS27L, KRT18, MUC1, MGLL, SDCBP2, ABHD2, SPINT2, LAMB3, STARD10, GFUS, QSOX1, COX5B, PLAAT3, UQCRQ, SELENOW, TAGLN2, CTSE, LGALS3, LMNA, BACE2, TSPAN13, LAD1, LAMC2, KLF5, FLNB, S100A6, CD151, SLPI, AMN, GSTP1, CD59, MALL, CLDN7, ANXA3, MAL2, LCN2, ST14, CLDN18, CD55, CXADR, DYNLRB1, FXYD3, PRSS8, TMEM45B, EPCAM, WFDC2, CST3, PPDPF, TMEM54, VSIG2, GCNT3, SPINK1, ITGA6, RAB11FIP1, GPRC5A, SPATS2L, F11R, KRT19, BAIAP2L1, ITGA2, POLD4, ARL6IP1, TSPAN8, DST, TXN, APLP2, DYNLL1, PKP3, TFF1, OCIAD2, TMC5, C19orf33, TSPAN1, COX6B1, LGALS3BP, GPX2, HSPB1, S100A11, SQSTM1, ITGB4, NPDC1, CYSTM1, COXFA4L3, KDELR2, CTTN, MISP, PTTG1IP, SEC61G, LY6E, S100A10, TFF2, ALDOA, TMBIM1, RAC1, IFI27, CTNND1, CYP3A5, FKBP2, TFF3, MDK, RAB25, TINAGL1, AGPAT2, TPM1, TM9SF3, CD63, DSTN, TM4SF1, CDH1, PHLDA2, EPS8L3, EPS8L1, HSBP1, LYZ, SFN, CLTB, GALNT3, ATP1B1, CEACAM5, KLK11, CLDN4, FAM3C, AGR2, LSR, RHOC, CSTB, TSC22D1, DSG2, TIMP1, MUC13, NQO1, CAPN8, TNFRSF12A, CEACAM6, MET, PLS1, ERBB3

Column: 41598_2024_68109_MOESM2_ESM.xlsx-All_Cells-Unnamed_7
Genes (200): RHOBTB3, FAP, HTRA1, GNG11, THBS1, PTMS, FKBP10, TCEAL4, MGP, FBLN1, DSTN, TSPAN4, NDN, PEBP1, LGALS3BP, COL1A1, FRZB, FILIP1L, IGFBP4, CST3, ISLR, FERMT2, TCF4, TIMP2, MFAP2, CYB5R3, SERPINF1, LMNA, CLEC11A, ASPN, PRELP, HSPB1, AKAP12, SOD3, COL8A1, PRSS23, PDLIM3, ITGB1, CTHRC1, COL5A2, COL4A1, LTBP1, SPON2, NBL1, FGFR1, NNMT, IGFBP7, CALD1, PLXDC2, LUM, PRRX1, S100A13, C3, MFGE8, PTGDS, IL1R1, COL10A1, RCN1, FXYD1, SSPN, A2M, OLFML3, APP, PLAC9, CCDC80, C7, BGN, EMILIN1, PPIC, LAPTM4A, NUPR1, LGALS1, INHBA, THBS2, CAVIN1, MT2A, COL12A1, EMP1, MRC2, PHLDB1, ACTA2, TSC22D1, LTBP2, HCFC1R1, COL6A3, SDC2, C1R, EPB41L2, PDGFRA, SGCE, BICC1, BST2, CNN3, AEBP1, CCN2, SERPING1, ITM2B, COL18A1, LAMB1, TPM4, FBN1, MXRA7, GSN, DPYSL3, TSHZ2, CTSK, MXRA8, COL5A1, MYLK, CTSF, COL6A1, SPARCL1, HSPG2, THY1, PDGFRB, COX7A1, PODN, IFITM3, PPIB, COL4A2, CFH, CRISPLD2, GPX8, VIM, PALLD, SPARC, MT1E, C11orf96, PCOLCE, GGT5, TPM2, COL3A1, CPE, EFEMP2, TIMP1, ARF4, SFRP2, ANTXR1, ARID5B, CD81, PDLIM2, ANXA5, VCAN, EFEMP1, MSRB3, MFAP4, MXRA5, RAB34, FSTL1, EID1, TMEM204, NR2F2, C1S, PMP22, TIMP3, CD63, SELENOM, ITGBL1, TPM1, NFIC, SULF1, LOXL1, ELN, DKK3, TGFB1I1, COL6A2, TUBA1A, DCN, TAGLN, TMEM98, CALU, IGFBP5, ID3, CD99, GAS6, RCN3, LRP1, FBLN2, CYBRD1, MYL9, SFRP4, MMP2, EGR1, MAP1B, CERCAM, DDR2, COL14A1, VKORC1, C12orf57, COL1A2, GLT8D2, CDH11, APOD, RARRES2, GEM, NEXN, IGFBP6, FN1, RBMS3, SERPINH1

Column: 41598_2024_68109_MOESM2_ESM.xlsx-All_Cells-Unnamed_8
Genes (186): RESF1, CD79A, RPS3A, IKZF3, SP110, RPS21, MT-ND4, RPS5, CD69, RPS4Y1, PAX5, RPL7A, RPL29, LY86, HLA-B, RPS15, FCER2, RPL21, REL, MS4A1, RPL15, RPS27A, RPS12, RPS3, FAU, TPT1, RPS20, RPL17, RPL41, CD40, SP100, LY9, RPL6, TMEM243, RPS17, RPS29, RPL37A, RPL30, RPS8, TNFRSF13C, BCL11A, MT-CYB, MT-ND5, RPS23, RIC3, LAPTM5, RPS4X, RPS10, CD53, SP140, SEPTIN7, RPS26, RPLP2, RPS16, RPL37, RPL27A, IFT57, RPSA, RCSD1, MT-CO1, RPS7, AFF3, RPL18A, ORAI2, HLA-DRB1, LTB, MT-CO3, RACK1, RPL24, RPS13, CD74, TNFRSF13B, SWAP70, STK4, LIMD2, STK17B, RPL13, NPM1, FCRLA, RPL31, MT-ATP6, RPL9, RPS9, RHOH, SNX2, CCR7, ATP5MG, GNG7, RPL28, CD19, RPL36A, H4C3, RPS6, BANK1, CD37, RPL8, ARHGAP24, RPL34, CD48, EZR, DDX5, RPL14, RPL11, RPS14, CXCR4, SLC25A6, BLK, IRF8, RPS25, TCF4, RPL26, RPL19, RPL23A, RPLP1, RPS2, TSC22D3, FCMR, CD83, PRKCB, MT-CO2, RPS28, HLA-DQA1, SRSF7, RPL3, EEF1B2, RPS11, SMIM14, RPL12, POU2AF1, RPL13A, RPL35A, TXNIP, RPL32, SRSF5, HLA-DMB, HLA-DPB1, RPL39, RPL5, ATP5F1E, MT-ND1, RPL18, RALGPS2, CD79B, HLA-DPA1, CXCR5, RPL27, ADAM28, SMAP2, EEF1A1, RPS27, TNFAIP8, ST6GAL1, HLA-DMA, CD22, POU2F2, NACA, RPL38, BTG1, RIPOR2, RPS15A, RPL10, RPL7, RPS18, P2RX5, UBA52, HLA-DQB1, GPR183, PTMA, CD52, VPREB3, SPIB, RPS24, RPL35, RPS19, MT-ND3, RPL10A, RPL22, MEF2C, HLA-DRA, HVCN1, BLNK, EEF1G, RPL4, RPL23, RPL36, HLA-DRB5

Column: 41598_2024_68109_MOESM2_ESM.xlsx-All_Cells-Unnamed_9
Genes (196): ARHGAP5, DNAJB2, LMO7, DDIT3, S100P, PHLDA2, SERINC2, SHROOM3, CLDN7, MSLN, EPS8, TM4SF1, SLC6A8, BACE2, RIOK3, CKB, EIF4A2, TMEM54, SF3B6, VSIG2, SPINK1, ELOC, ANXA2, CEACAM5, STX3, OCIAD2, CXADR, IRF6, ZFAND2A, LSR, KHDC4, GOLT1A, C6orf132, SLC3A2, NDRG1, TJP1, PARD6B, HSPB1, GULP1, TJP2, SH3BP4, TMBIM1, LCN2, CHMP4C, MAL2, NEDD4L, TUFT1, TFF2, HSP90AB1, GDF15, GSTP1, MACC1, VDAC2, CEACAM6, BAIAP2L1, OCLN, S100A14, PRSS8, MORF4L2, LGALS3, CLTB, PPDPF, INAVA, KRT8, RHOD, PERP, ONECUT2, TACSTD2, KCNK1, H1-0, SH3YL1, ITGB8, UBE2H, MYO6, RAB17, SMIM22, EFNA1, MRPL2, SDR16C5, TSC22D1, GPRC5A, EPCAM, CTTN, SUN1, ARPC1A, S100A2, DSP, ATP1B1, BROX, EEF1A2, S100A13, SNU13, DSG2, S100A6, DYNLRB1, TINAGL1, GUK1, TNFRSF12A, KLF5, C1orf116, DSTN, CAPN2, TMEM45B, TXN, GRB7, RHOC, CAMK2N1, DMKN, ELF3, PTPRK, VEGFA, CYP3A5, KRT18, GFPT1, MDK, LDAF1, RNF103, ARF4, TPD52, SDCBP2, IFI27, EGLN3, PDZK1IP1, SPINT2, LIPH, PTPRR, RMND5A, TRIM29, MACROD2, JUP, CD151, SEC61G, CLDN18, ALDOA, SFN, DST, MLPH, BLZF1, ANKRD36C, TOR1AIP2, CDCP1, PKP3, SOX4, GPX4, LAMC2, TSPAN13, FHL2, PTK2, SLPI, ITGA2, LAMB3, KRT19, ANXA3, RND3, MAFK, KRT7, BNIP5, TMC5, USP49, PFDN2, RHEB, RASEF, PAWR, LGALS4, CLDN4, NR1D1, CLDN12, C19orf33, SESTD1, COL17A1, FOXQ1, WFDC2, FAM3C, H1-2, MET, SQSTM1, CYSTM1, S100A16, FXYD3, RAC1, TUBA1C, TFF1, RAB25, SPATS2L, SDC4, ASPHD1, HMGA1, SBDS, EPS8L2, TAF1D, CAPN8, SELENOW, MAP3K13, IGF2BP2, AGR2, MGLL

Column: 41598_2024_68109_MOESM2_ESM.xlsx-All_Cells-Unnamed_10
Genes (197): PLAC8, PRF1, KLRD1, MYO1F, JAK1, EFHD2, MBP, RAP1B, GNG2, CD300A, RUNX3, S1PR5, GPR65, CD160, HCST, KLF2, PTGER2, PLEK, GZMM, RASSF1, CD53, KLRC1, TXNIP, TMSB4X, MYBL1, ARL4C, IL2RG, GIMAP1, ARPC5L, PPP1R18, SLFN5, ACTB, EMP3, ITGAL, KLRF1, CST7, IRF1, CD7, LSP1, RPS27, IFITM1, MATK, LIMD2, TGFB1, PTPN4, NCR3, GNPTAB, RPS3, TTC38, B2M, SYTL3, ITGB2, EOMES, S100A4, SH2D2A, MT-CO3, LCK, TPST2, PSMB10, PPP2R5C, HLA-E, CALM1, SYNE2, TBX21, TGFBR3, ZFP36L2, CYTIP, CTSW, PYHIN1, RAC2, LCP1, ADRB2, SAMD3, TXK, SASH3, ARPC2, SUN2, GBP5, TMA7, CEP78, DENND2D, CDC42SE1, SYNE1, GIMAP4, XCL2, PTPRCAP, RASAL3, ATM, ICAM3, APOBEC3G, CHST12, MYL12A, DDX5, CORO1A, GZMA, SH3BGRL3, CLIC3, CD37, SELPLG, SPON2, EIF3G, NHERF1, CYRIB, PIP4K2A, CYFIP2, FYN, CELF2, EVL, ARHGAP9, CD247, PSMB9, CTSC, ABHD17A, AKNA, PLEKHF1, ZEB2, KLRB1, MYO1G, IL2RB, GIMAP7, PFN1, CCL5, CCL4, UCP2, HLA-C, MT-CO2, OSTF1, ANXA6, ID2, GNLY, CCND3, FGR, HSH2D, IFITM2, TYROBP, PLAAT4, TRAF3IP3, SPN, HOPX, SH2D1B, CMC1, PTGDR, SYTL1, FCGR3A, FGFBP2, SRGN, CFL1, APMAP, HLA-F, FLNA, PRKCH, ABI3, FASLG, FCRL6, DOK2, LITAF, ACAP1, PRMT2, CLEC2B, STK4, GZMB, MT-CO1, ITGB7, MSN, RNF125, ARHGEF1, MCTP2, CD99, STK17A, ARHGDIB, TBC1D10C, STK10, PTPRC, ETS1, IKZF1, GZMH, C1orf21, GMFG, ZAP70, RNF213, CYBA, RPS27A, CD48, BTN3A2, DIP2A, PSME1, NKG7, SKAP1, BIN2, HLA-A, AOAH, CCL3, HLA-B, FCER1G, NCR1, ADGRG1, CX3CR1

Column: 41598_2024_68109_MOESM2_ESM.xlsx-All_Cells-Unnamed_11
Genes (200): APP, RPL24, PABPC1, RPS7, ATP5MK, RNASEK, GLUL, RPL35A, ZNHIT1, SEM1, RPL22L1, POLR2J, SPINT2, ATP5MF, CD9, ATP5MC3, KRT15, RPL31, ANXA2, KRT19, C12orf57, EMP2, PITX1, SLPI, CSTA, ID1, ATP5PF, NME2, ATN1, CNN2, CP, NPC2, MT-ND6, TNFRSF1A, TECR, RNF181, PDIA6, NENF, PMEPA1, PLEC, CLDN1, KRT8, RPS27A, LYPD3, HSP90AB1, MT-ATP8, S100A16, SNRPD2, GABARAP, RPL37, MT-ND1, RPS17, NECTIN1, SDC1, RPLP1, RNF7, CTSB, ATP5MJ, MIF, AP1S1, S100A9, TLE5, UQCR11, SPINT1, SCPEP1, PTHLH, COX6A1, FAT2, SNU13, MRPL51, KRT5, SF3B6, PLPP2, LTBR, ATP5PD, MT1X, DDR1, DPY30, SEZ6L2, CPD, PRDX2, RPS19, DMAC1, GOLGB1, LSR, TMEM45A, BRI3, IRF6, RPS15, SERPINB3, CRABP2, COMT, TPI1, CUX1, HSBP1, SOX4, HS3ST1, CFH, FXYD3, MT-CO1, MT-CO3, JUP, NDUFC1, ITGB4, RACK1, CTNNA1, RPS12, HEBP2, TXN, RPLP0, ATP5F1B, FKBP4, WFDC2, SAT1, RPS24, EIF4G1, EML4, CEBPD, YBX3, ATP1B3, TACSTD2, NUCLEOLIN, SELENOW, BEX3, SRSF9, H2AJ, MT-ND2, GNB2, MZT2B, LAPTM4A, LAMB3, SEMA4B, EHF, GSTP1, F11R, MT-CYB, RAB10, GPX4, ARF5, ELOB, PTRHD1, S100A2, ATRAID, PTMS, S100A11, ATP5F1E, KRT17, PKM, KDELR1, DSP, SFN, PRSS22, MARCKS, STMP1, PERP, MT-ND4L, TNFSF10, OST4, ATP5MC2, MMP24OS, ADI1, ATP5F1D, MYDGF, AHNAK2, RPL36, DAPL1, PTOV1, SINHCAF, ERGIC3, GAPDH, BCAP31, MZT2A, MRPL33, PPDPF, IL1R1, RIOK3, MRPS24, PON2, CHPF, DMKN, PTMA, NDUFB4, TRIR, MT-ND5, PHB2, NET1, ROMO1, MLF2, MT-CO2, ATP5ME, KRT6A, EGFR, CX3CL1, YWHAQ, COX5B, MGST1, HSPB1, RPS18, GNAS, PPIA

Column: 41598_2024_68109_MOESM2_ESM.xlsx-All_Cells-Unnamed_12
Genes (200): ARPC3, RHOG, TUBA1B, SLC8A1, S100B, ITGB2, RPL26, FTH1, PFN1, CAPG, HCLS1, HLA-DMB, FCGRT, LGALS9, CTSH, PHACTR1, GPX1, CFL1, CYRIB, DSE, CD83, LGALS1, PLXDC2, CD302, RPS13, RASSF4, H3-3A, BASP1, C1orf162, ALDH2, VASP, ARPC2, ZNF385A, CTSS, CAT, NDRG2, FTL, ANXA5, ABI3, RGS10, PAK1, GAPDH, HLA-DRA, GAPT, ACTR2, SLC25A6, TYMP, JAML, DPYSL2, HLA-DQA2, FCGR2A, RNASET2, PSTPIP2, LSP1, TMSB4X, TNFSF13B, GMFG, MS4A6A, CSF2RA, GPR183, DBI, CST3, RGS19, CD74, CCDC88A, SPI1, PLD4, GDI2, CKLF, IL18, DAPP1, SH3BGRL, HLA-DQA1, RPS3A, OAZ1, TMEM14C, CIITA, NCF2, KCTD12, ACTB, RHOA, RGS18, COTL1, EIF4A1, SRGN, REL, FCER1A, IFNGR1, RPS8, PABPC1, VAMP8, ACTR3, UCP2, PARVG, MACROH2A1, FCER1G, TPM3, RNASE6, OGFRL1, UBA52, ACTG1, WAS, AIF1, HLA-DRB1, HLA-DPB1, CD1C, SH3BGRL3, FGL2, HLA-DQB1, HCK, TBXAS1, CTSZ, THEMIS2, YBX1, EEF1A1, ARPC5, FCGR2B, VIM, HLA-DPA1, CD4, PPA1, ATG3, GNAI2, CSTA, GSTP1, CD1D, CD68, CSF1R, CD86, IFI30, MEF2C, HLA-DRB5, TGFBI, LGALS2, CLEC4A, NCKAP1L, MNDA, AP2S1, TYROBP, PPT1, IGSF6, GNG5, PLEK, AP1S2, RNF130, CAP1, ARPC1B, LYZ, ENTPD1, RAB31, RNH1, PKIB, RAB32, CFP, GRN, HAVCR2, TASL, GSN, LCP1, RPS23, RPL11, PYCARD, IL13RA1, CD33, SAMHD1, LY86, BID, PLEKHO1, CORO1A, SNX3, PEA15, YWHAH, RGS1, RPS24, CNPY3, ENO1, HLA-DMA, LST1, LAPTM5, PRCP, CPVL, CYBB, FGD2, ARHGDIB, HLA-DOA, SLC25A5, MS4A7, RPL15, TMSB10, CLEC10A, SMCO4, CLEC7A, CYBA, LAMTOR1, CALHM6, LAP3, GLIPR1, CD1E, NPC2, EIF3L

Column: 41598_2024_68109_MOESM2_ESM.xlsx-All_Cells-Unnamed_13
Genes (197): SARAF, CAPG, ASAH1, FTH1, PFDN5, ZNRF1, RHOH, RPL32, LAT, ANXA1, PEBP1, TESPA1, EEF1A1, GALC, RPL41, KIT, PPP1R15A, HDC, CD84, RPL24, SLC45A3, RGS10, BACE2, LAPTM5, ATP6V1F, VIM, CD63, MT-ND2, RHOBTB3, RPS3, FCER1G, FAU, IL33R, SOCS1, SAMSN1, CD69, C1orf162, RPS27, RACK1, TYROBP, LEO1, STX3, ATP6V0A2, GPX1, RENBP, RSRP1, LAX1, SMYD3, PTMA, RNF130, GATA2, TIMP3, BMP2K, GADD45B, RPL11, ZFP36, RPS4X, SLC18A2, BTG1, RPS24, ALAS1, LAPTM4A, RPS18, RPS10, ARHGDIB, HNRNPA2B1, ARHGAP18, TOMM7, RPL19, CLU, OSBPL8, RPL14, RPS23, SPACA9, BST2, CKLF, ATP5MC2, H4C3, CD82, NACA, METRNL, CD81, CAVIN2, GNPTAB, BTK, LAT2, VWA5A, RPS8, CTSD, ATP5MG, SELENOK, GCSAML, JUND, AKAP13, PRKCA, RASSF5, RPL34, MS4A2, LMO4, ALDH1A1, RPL9, MT-CO2, RPL37A, ARHGEF6, RPL35A, MT-ND1, LTC4S, RPL5, ALOX5AP, ADRB2, H3-3B, RAB27B, SLC44A1, RPS3A, JUN, HPGD, RGS1, CNRIP1, MT-ATP6, NFKBIA, NOP53, AREG, ARL6IP5, ID2, RPL38, RPL22, RPL21, MT-CO3, RPS25, COXFA4, FOSB, RAB32, DDIT4, RPL23, EMP3, RGS13, CALB2, MT-CYB, CD37, HSP90AB1, BHLHE40, CLIC1, FOXP1, NFE2L3, CPA3, GRAP2, TRIR, STMN1, MT-CO1, ALOX5, MAOB, RPL26, RPS27A, SRGN, RPL7A, PMP22, S100A4, BEX4, RPS28, TMEM176B, CTNNBL1, GLUL, NR4A1, TSC22D1, RPS29, SWAP70, ACSL4, FXYD5, RPL10, ATP5F1E, LPCAT2, MT-ND4, IL18, TENT5A, MT-ND3, GMPR, MLPH, CD9, RHEX, RAC2, MSRA, HPGDS, RPL36AL, UBB, RPL37, CD44, RGS2, PTGS1, LDHB, MT-ND5, TSC22D3, NSMCE1, TPSAB1, RPL30, PLIN2, LYL1, SLC26A2

Column: 41598_2024_68109_MOESM2_ESM.xlsx-All_Cells-Unnamed_14
Genes (200): EFNB2, NOSTRIN, IFI16, TPM4, EMP1, TMEM204, PPFIBP1, PIK3C2A, ETS1, THSD7A, CRIP2, STOM, MACF1, FZD4, TAMALIN, CALD1, CCL14, VWF, RAPGEF3, RASIP1, KTN1, PTPRG, FLT1, NRP1, TM4SF18, PLXND1, PIK3R3, LUZP1, PECAM1, BCAM, ETS2, RBP7, EHD4, TCF4, MTUS1, TSC22D1, CAVIN1, A2M, ADAMTS1, IFITM2, PCDH17, IL6ST, FKBP1A, FAM107A, FERMT2, JAM2, SPARC, IFITM3, CLIC4, PLCB1, SOX18, FABP5, VIM, IFI27, MGP, KLF2, IGFBP7, RDX, TIE1, PTPRM, GNAS, TIMP3, SOCS3, ARHGAP29, KANK3, TGFBR2, SRP14, CYYR1, CD81, SYNPO, LIMCH1, ACVRL1, MEF2C, CD34, KLF9, LDB2, ATP1A1, ECSCR, DLC1, ADGRL4, PDLIM1, TMEM88, NHERF2, MMRN2, TSPAN7, SOCS2, THBD, TSHZ2, EGFL7, CD74, PTMS, APOLD1, LIMS2, WWTR1, YES1, PREX2, ESAM, NRN1, TJP1, ADCY4, CNN3, RNASE1, HYAL2, CALCRL, ID3, SPRY1, ICAM2, RAB13, TEK, NPDC1, CFH, MYH9, SASH1, APP, NDRG1, S1PR1, TMTC1, EMP2, IGFBP4, BMPR2, COL4A1, IL3RA, CD59, CCDC85B, CLEC14A, IGFBP2, SERPINH1, RAMP3, GNG11, MSN, SWAP70, TGFBR3, CD93, ELK3, PALMD, CAVIN2, YBX3, EMCN, RAMP2, ITM2B, ERG, SLCO2A1, HLA-E, HEG1, NFIA, ID1, GSN, DOCK9, KDR, ITGB1, GAS6, ECE1, ITGA5, PRSS23, SPARCL1, TM4SF1, NEDD9, LMO2, LAMB1, PLVAP, LMNA, COL4A2, RHOJ, GJA1, ROBO4, NOTCH4, COX7A1, ADAMTS9, SPTBN1, ITGA6, GARRE1, NFIB, CDH5, CLDN5, SULF2, CAV1, ADAM15, SYNE2, MYCT1, EPAS1, CRIM1, CD320, MCTP1, ENG, PTPRB, SEC14L1, MCAM, SHANK3, DPYSL2, PODXL, UACA, AQP1, VWA1, TACC1, HSPG2, ITM2A, LIFR, COL15A1, UTRN, LMCD1

Column: 41598_2024_68109_MOESM2_ESM.xlsx-All_Cells-Unnamed_15
Genes (200): SMC4, OCIAD2, FOXM1, EPCAM, BIRC5, PSMB5, NDUFB9, HMGB3, HDGF, KPNA2, TMEM106C, MAD2L1, CCDC34, S100A11, RAN, PERP, MRPL51, RPL35, TK1, TYMS, CYCS, DTYMK, COX7B, MRPS16, CALM2, ANLN, HSPE1, PHLDA2, MZT2B, TPI1, KRT7, RPLP0, ETFB, HSPB1, SNRPE, PSMB3, UQCRH, PSMA7, LSM3, CSTB, CNIH4, PCLAF, MKI67, C19orf33, CKS2, RPL31, COX8A, FAM3C, CBX3, TPX2, SKA2, DYNC2I2, NHP2, KRT18, MGST1, CEP55, ZWINT, MAL2, PTTG1, RAC1, COX7A2, KDELR2, TUBB, SFN, TNFRSF12A, PPA1, C12orf75, TACSTD2, NUSAP1, GAPDH, S100A6, TXN, CENPF, KIF20B, SNRPD1, ITGA6, COXFA4, NUCKS1, LSR, CENPW, STMN1, UBE2T, HSP90AA1, CDCA3, SNRPG, NDUFS6, CCNB1, ERH, RPA3, POMP, COX6A1, TMEM54, CYC1, PON2, SLIRP, ECT2, KRT8, ZDHHC12, CCNB2, PSMB7, POLR2L, CKS1B, PRC1, GPRC5A, LMNA, S100A16, UBE2C, PSMA4, MRPL52, HMGN2, CENPN, NDUFB2, LSM5, COX5B, CDC20, GSTP1, TXNDC17, HSPD1, HINT1, HMGN1, SMIM22, LAD1, CDKN3, NQO1, LY6E, HMGB2, LDHA, DSTN, DYNLL1, SNRPD2, CLDN4, MLEC, RPS19, MZT2A, ASPH, VDAC1, COX5A, KRT19, H2AZ2, NDUFA6, ANAPC11, AGR2, PCBD1, GGH, ARL6IP1, ANXA2, ITGB4, SPINT2, ENY2, TUBB4B, PDCD5, S100A13, RPL8, S100A10, RAD21, SPATS2L, CDK1, ASPM, SLC25A5, PFDN2, SNRPB, TUBA1B, EMP2, GTSE1, RPL7, TOP2A, RRM2, HMMR, HSBP1, PPIA, MDK, SIVA1, JPT1, HMGB1, LGALS3BP, UBE2S, TUBA1C, RPS20, EZR, S100A14, AURKAIP1, HMGA1, IFI27, PSME2, NDUFB11, H2AZ1, PKM, CHCHD2, COX6C, FXYD3, COX6B1, LSM4, UQCRQ, RANBP1, PLP2, TM4SF1, SNRPF, NME1, EIF2S2, PTMA

Column: 41598_2024_68109_MOESM2_ESM.xlsx-All_Cells-Unnamed_16
Genes (201): RCAN2, PPP1R12A, TINAGL1, PCOLCE, PDLIM1, COL3A1, RRAS, CRIP1, IRAG1, FXYD1, TPM1, NOTCH3, CEBPD, FN1, GADD45B, CALD1, MT1E, LMOD1, SERPING1, MCAM, AOC3, PPP1R12B, RASL12, TMEM47, CNN3, EDNRA, ARID5B, LGALS1, MEF2C, FRZB, RHOB, TPM4, AXL, S1PR3, PTP4A3, SLIT3, CD59, CPE, FBLIM1, C12orf57, KLF9, TIMP1, NFIA, MAP4, RGS5, TACC1, IFITM2, MFGE8, PTMS, MT1M, ACTN1, PALLD, EHD2, ILK, COX7A1, MGP, JAG1, A2M, HSPB1, CD81, ITGA7, PLAC9, CLIC4, MAGED2, COL4A1, PKIG, CD63, SH3BGRL, MYL6, MYLK, GNG11, MYH11, NFIC, COL4A2, ADAMTS1, ENAH, C1QTNF1, IGFBP5, TIMP3, C1R, PDGFRB, BCAM, HES4, COXFA4L2, ID3, C1S, CALM2, DCN, FLNA, MGST3, SDC2, FBXO32, DSTN, MYL9, NR2F2, PDLIM3, SYNPO2, IFITM3, NFIB, CSPG4, TCF4, SBDS, CD151, SGCA, CRYAB, STOM, CAVIN3, HSPB6, PDGFA, PDE5A, FILIP1L, ITGA1, HEYL, NNMT, RAB34, EFHD1, TGFB1I1, EDIL3, PLS3, EBF1, SPARCL1, ANTXR1, CRISPLD2, NEXN, VCL, CNN1, TPM2, DKK3, AKAP12, TBX2, COL6A1, SLC7A2, EID1, ARHGEF17, SORT1, AEBP1, LAMB2, CRTAP, ID4, YBX3, PLN, COL6A2, EPS8, COL18A1, NTRK2, ITGB1, CSRP1, SPARC, C11orf96, MT2A, ROCK2, BGN, PRKG1, FILIP1, PDE3A, FHL1, CCDC3, TCEAL4, GSN, THBS1, GJA4, IGFBP7, RAB13, CAV1, TSC22D1, CRIP2, TLN1, COL1A2, CAV2, NUDT4, EPAS1, TAGLN, LPP, NUPR1, ADIRF, RBPMS, COL14A1, VIM, LMNA, IGFBP4, SOD3, MAP1B, LBH, GPX3, TNS1, ACTA2, KANK2, CDH6, ZFHX3, FERMT2, PGF, ANGPT2, CSRP2, MSRB3, PTMA, CYB5R3, DST, PHLDA1, PPP1R14A, LTBP1, COL1A1

Column: 41598_2024_68109_MOESM2_ESM.xlsx-All_Cells-Unnamed_17
Genes (190): CTRB1, CXCL12, RRBP1, CTRB2, SLC16A10, COMTD1, PLEKHH3, TEX11, PLTP, PLXNA2, MT1M, ENKD1, STXBP6, SLC30A2, REG4, GJC3, TPST2, DNASE1, CAMK2N2, SLC39A14, RGN, DSP, CPB1, PDIA2, RBPJL, MKNK1, CELA2A, ERO1B, AMY2A, PYCR1, C2CD4B, PLA2G12A, TPRN, PDCD4, SLC39A5, PTF1A, RAMP1, REG1A, RHOBTB3, KCNK3, GAMT, ECI2, MAPK8IP1, AKR7A3, SLC39A8, ALDH1L2, CD24, EPB41L4B, SLC7A2, ARHGDIG, TCEA3, SYCN, ABAT, PDK4, ALB, ARSL, GCAT, NR5A2, SEL1L, NFIC, CPA2, FGL1, KLF15, MROH1, ALDH1A1, MT1X, GATM, HOMER2, SLC43A1, SLC38A5, BICDL2, TMEM125, KIRREL2, PRDX4, SPAG4, MT2A, PRSS3, CELA2B, RARRES2, TMED6, GOLGA8B, MT1F, BNIP3, LRIG1, SEC11C, PM20D1, CELA3A, FGFR1, CPA1, IL22RA1, EIF4EBP1, AZGP1, MYCL, ZG16, DPEP1, PAK3, GRB10, ERP27, BCAT1, AOX1, BRSK2, COCH, GSTA2, FAM3B, MT1E, P4HB, HDLBP, HPN, TRHDE, PLIN5, PLA2G1B, AMY2B, CUZD1, XBP1, ELAPOR1, INSR, FKBP11, GPT2, SNTG2, PHGDH, FOXA3, AQP8, PSAT1, PABPC4, TMEM97, NRCAM, CELA3B, CCDC110, IMPA2, REG1B, EPHX1, CLPS, SMPDL3B, ANPEP, DMD, CRAT, GPHA2, ENPP1, PBLD, PNLIPRP1, CLDN10, LMF2, NUPR1, GNMT, STC2, PNLIP, EGF, BACE1, CBS, KLK1, P2RX1, LGALS2, CLPSL1, MT1H, GUCA1C, CYB5A, IGFBP2, PAIP2B, FBXO2, GSTA1, ERRFI1, MT1G, CA12, IFT20, RBP1, RNASE1, NUCB2, RAP1GAP, FAM174B, SPX, PRSS2, CEL, CTRC, SYBU, SCGN, LMO3, SERPINI2, DEPP1, CTRL, REG3A, PRSS1, TMEM52, SPINK1, GP2, REG3G, DEFB1, DHRS12, SSR4, RNF186, LGR4

Column: 41598_2024_68109_MOESM2_ESM.xlsx-All_Cells-Unnamed_18
Genes (198): TMED2, ANKRD28, HDLBP, SELENOM, A1BG, SPCS2, ICAM2, ERLEC1, HSPA1B, SRPRA, ATP5MG, FKBP11, CUTA, PRDX4, ATF4, GLRX, TXNDC5, AKR1A1, TXNDC15, MANEA, JSRP1, PDK1, PHPT1, SELENOS, KLF13, RPL36AL, TMEM59, KLHL6, DNAJC1, SLAMF7, MEI1, XBP1, MANF, DPP7, RAB30, KRT10, SEC14L1, SEL1L3, REX1BD, ATP5IF1, OST4, RALGPS2, FCRL5, GNAS, ST6GALNAC4, RACK1, TMEM208, TNFRSF17, SPAG4, GYPC, TECR, PIM2, SSR2, ZNF706, NDUFA1, ATP5PF, GAS6, CD79A, RRBP1, VOPP1, CCPG1, SRPRB, CPNE5, POU2AF1, HSPA5, TMED9, ATP5F1D, JCHAIN, MZB1, ATP5ME, SPCS1, NANS, ALG5, SEC62, FKBP2, KDELR1, ARSA, TRAM1, TPD52, SURF1, SIL1, COX7A2, GLCCI1, UFM1, FUT8, ATP5MC1, RPL3, ISCU, HSH2D, PNOC, IGLL5, HM13, MYDGF, SDC1, CYTIP, KRTCAP2, TMEM258, TXNDC11, DNAJB11, CLPTM1L, EEF1B2, NDUFB4, ERGIC3, PRDM1, TP53INP1, SSR4, HSP90B1, NUCB2, CD74, LMAN2, OSTC, PRDX5, GNG7, DNAJB9, COMMD3, P4HB, ATP5MC3, COPE, MEF2C, CNPY2, CD27, ERN1, COX5A, LRPAP1, DERL3, H1-2, SEC61B, CHID1, ATRAID, KDELR2, DAD1, CRELD2, MRPS31, BTG2, CD38, RPN2, ICAM3, OS9, SSR3, H1-10, DDOST, SEC11C, NAA38, RABAC1, SRM, CALR, CPEB4, TMED4, SEL1L, SEC61G, DNAJC3, SERP1, TOR3A, FBXW7, TMEM256, CD79B, EAF2, SELENOK, ELL2, TENT5C, ZNRF3, NDUFB11, ERGIC2, SPATS2, MZT2B, HSPA13, ATP5F1A, QPRT, PRDX2, TMED10, TMEM238, DERL1, REEP5, CYBA, ST6GAL1, IFNAR2, RPLP1, LY96, SDF2L1, LMAN1, ERP29, CREB3L2, ITM2C, ATP5F1E, PPIB, TMBIM6, CHCHD10, UBE2J1, SUB1, SPCS3, CCR10, PLPP5, PDIA6, HERPUD1, ISG20, ZBP1, FNDC3A, CDV3

Column: 41598_2024_68109_MOESM2_ESM.xlsx-All_Cells-Unnamed_19
Genes (201): PLEKHA5, MLF2, RACK1, SLPI, ANXA2, MRPL33, KRT8, ATP5ME, RAB5IF, TMC5, JUP, MMP24OS, ATP5MC2, ERLEC1, LMAN2, ATP5F1B, SERPINB11, ABHD2, FIS1, SMIM22, FKBP4, NME2, SF3B6, CDC42EP5, SRSF9, ATP5F1D, GPRC5A, GOLM1, COX7A2, HS3ST1, DPY30, PRSS22, MRPL51, ATP1B1, COX5B, SPINT2, KRAS, BEX3, S100A11, PDIA6, AGR2, MUC20, TMEM238, SLC44A4, ELOB, TSPAN3, PERP, BAIAP2L1, BRI3, MIF, ADGRG1, TPI1, H2AJ, MT-ND4L, TMBIM6, ST6GALNAC1, GABARAP, POR, ANAPC11, S100A6, NDUFC1, COPB2, CIB1, PLXNB2, MUC1, LGALS3, HEBP2, DAD1, KRT19, TRIR, SEM1, PON2, TECR, ERBB2, CLDN4, SAT1, MARCKS, EML4, GAPDH, PPDPF, ADI1, SNRPG, LY6E, COX6A1, KIF13B, KRT10, POLR2J, CLDN7, PLPP2, EZR, PTRHD1, MT-ND6, ATP5MJ, S100P, UQCR11, RPN1, CFH, RIOK3, CXCL17, MDH2, RRBP1, COMT, UQCR10, COX6C, HSP90AB1, LGALS3BP, UBL5, MT-CO1, TSPAN1, SEC61A1, PKM, TMC4, UPK1B, CSTB, NDUFB2, MT-CO2, NANS, SERF2, HSP90AA1, CLTA, CRIP1, NDUFB7, RNF7, COX17, DDR1, MAGED1, GNAS, FXYD3, C19orf33, MZT2B, VAMP8, SELENOW, CAPN13, ATP5MK, TNFRSF21, MT-ND1, TXNDC17, TXN, AGR3, MUC16, LSR, ATP5PF, LAPTM4A, NHERF2, CLTC, GOLGB1, EPCAM, NDUFB4, ATP5PD, S100A13, ANXA11, SCNN1A, SNU13, LCN2, SLC6A14, BCAS1, PPIA, CRABP2, MGST1, CHPF, LTBR, KRTCAP2, CEACAM5, GSTP1, SPINT1, SERP1, COX5A, SLC31A1, CP, SEC62, EIF4G1, ATP5F1E, ZG16B, XBP1, ZNHIT1, GNB2, RAB11FIP1, HSBP1, ROMO1, CD63, TLE5, NR2F6, CD9, MT-ATP8, ATP5MF, EPHX1, ATP5MC3, WFDC2, ELF3, MYH14, CTNNA1, CRIP2, TACSTD2, PIGR, GLUL, EPS8L1, KRT18, OST4, CPD, GPX4, NHERF1
